Paper: PMC5684139 (part 6 of 6)
Source: Rummagene, which extracts columns of genes from supplementary tables. Genes are given as human symbols even where the study used another organism, and not in the table's order.

Column: 41467_2017_1747_MOESM4_ESM.xlsx-Vessels-Unnamed_4
Caption: highly and coexpressed proteins for each of the three anatomical areas. Gene ontology and GSEA**2**  Supplementary Data 2
Genes (826): A4GALT, AARS1, ABHD12, ABI1, ACAN, ACAP2, ACLY, ACOT7, ACTA2, ACTB, ACTG1, ACTG2, ACTN1, ACTN4, ACTR1A, ACTR1B, ACTR2, ACTR3, ACTR5, ADAM15, ADAMTSL1, ADARB1, ADH5, ADPRH, ADSS2, AFAP1, AHCYL1, AHNAK, AHNAK2, AIDA, AKT3, ALCAM, ALDH1B1, ALDH1L2, ALOX5AP, AMIGO2, ANKIB1, ANKRD13A, ANKRD26, ANKRD44, ANKRD50, ANO1, ANO10, ANXA1, ANXA4, ANXA5, AOC3, AP1G1, AP1G2, AP2B1, AP3D1, AP3M2, AP3S1, APBB2, API5, APPL1, AQP1, ARCN1, ARF1, ARFGAP3, ARHGAP1, ARHGDIA, ARHGEF10L, ARHGEF12, ARHGEF17, ARHGEF2, ARHGEF25, ARPC1A, ARPC2, ARPC3, ARPC4, ARPC5, ARPC5L, ASAP1, ASPH, ATG7, ATL1, ATL3, ATP1B3, ATP2B4, ATP9A, ATRIP, AXIN1, B3GALNT1, B4GALT5, BANF1, BBS9, BCL2L2, BIN1, BLMH, BLOC1S1, BLVRA, BOK, BRAF, BZW1, C11orf96, C17orf75, C1QTNF2, C1QTNF7, C2CD2, C5orf24, CAB39, CAB39L, CACNA2D1, CACNA2D3, CACYBP, CALB2, CALD1, CALHM5, CALM1, CAMK1, CAP1, CAPN1, CAPN2, CAPNS1, CAPZA1, CARM1, CARS1, CASQ1, CAVIN3, CCDC122, CCDC6, CCDC61, CCL18, CCN5, CCZ1, CD109, CD151, CD200, CD209, CD276, CD9, CD99, CDC42, CDC42BPA, CDC42BPB, CEP112, CEP43, CFAP298, CFL1, CFP, CHMP4B, CHURC1, CLEC18A, CLIC1, CLIC3, CLIC4, CLMP, CLTC, CMPK1, CNN1, CNN2, CNN3, CNOT1, CNOT10, CNOT12, CNPY2, CNTN1, CNTN3, CNTN4, COBLL1, COG3, COL14A1, COL18A1, COL2A1, COL4A1, COL4A2, COL7A1, COMMD8, COMT, COPB1, COPS7B, COPZ2, CORO1B, CORO1C, CPNE1, CPXM2, CRABP2, CRIP1, CRK, CRMP1, CROT, CRTC3, CSNK2A2, CSPG4, CSRP1, CSRP2, CTHRC1, CTIF, CTNNAL1, CTPS2, CTSS, CYB5R3, CYFIP1, CYFIP2, CYP4F3, CYP4X1, CYS1, DAAM1, DAAM2, DACT3, DAPK3, DBN1, DBNL, DCAF1, DCP1B, DCTD, DCUN1D1, DDOST, DDX3Y, DDX42, DENND2B, DENND5B, DERA, DGKA, DHX35, DHX36, DIAPH2, DLG3, DLGAP4, DNAJC13, DOCK1, DOCK11, DOCK5, DOCK7, DPYSL3, DVL1, DYNC1I2, DYNLRB1, EEF1A1, EFEMP1, EFHD1, EFNB2, EFR3A, EFTUD2, EGFR, EHD2, EHD3, EIF2S3, EIF3M, EIF4A3, EIF6, ELN, EMD, EML2, ENAH, ENO1, ENO2, ENPP1, EPB41L1, EPPK1, EPS8, EPS8L2, ERGIC1, ERLIN1, ERO1A, ESYT1, ESYT2, ETF1, EXOC2, EXOC3, EXOC4, FABP4, FAM171A2, FAM184B, FARP2, FBLIM1, FBLN5, FBXO4, FCGBP, FEN1, FER, FERMT2, FHL3, FILIP1L, FLII, FLNA, FNBP1, FNDC1, FNTA, FST, G6PD, GAK, GALNT2, GATD1, GBF1, GBP1, GBP2, GCC1, GDI2, GFUS, GLIPR2, GMDS, GMPR2, GNA12, GNAI2, GNAI3, GNAQ, GNB2, GNB4, GNG12, GOLGA3, GOLGA8A, GOLT1B, GPC4, GPC6, GPRC5A, GREM2, GRK5, GSDME, GSN, GSTP1, GULP1, GYPC, H1-5, HAAO, HAUS7, HEPH, HIP1, HLA-B, HLA-DRB1, HLA-E, HNRNPR, HNRNPU, HP1BP3, HPCAL1, HPS6, HRAS, HS1BP3, HSP90B1, HSPA2, HSPG2, HTRA1, HTT, IFI35, IGFBP6, IGFBP7, IGFBPL1, IKBKB, IL33R, IL34, ILK, IMMT, IMPDH2, INPP4A, INPP5A, IQGAP1, IRAG1, IREB2, IRGQ, ISYNA1, ITGA1, ITGA10, ITGA11, ITGA3, ITGA5, ITGA7, ITGA8, ITGA9, ITGAV, ITGB1, ITGB2, ITGB3, ITGB5, ITIH5, ITLN1, ITPKB, ITPR1, JAM3, KALRN, KANK2, KCNMA1, KCNMB1, KCTD10, KCTD12, KCTD21, KCTD9, KHSRP, KIAA1191, KIAA1671, KIF2A, KIF4A, KIRREL1, KLC2, KRT18, KRT19, LAMA5, LASP1, LAYN, LDHA, LEFTY2, LENG9, LGALS1, LMCD1, LMNA, LMOD1, LOX, LOXL1, LOXL4, LPP, LRRC58, LRRC59, LRRFIP1, LSM1, LSM6, LUZP1, LZTFL1, M6PR, MACF1, MAN2A1, MAP1A, MAP1B, MAP1S, MAP2, MAP3K2, MAP3K6, MAP3K7, MAP4K5, MAPK1, MAPRE1, MBOAT7, MCM7, MCRIP1, MECP2, METRNL, MFAP2, MICAL1, MICAL2, MID2, MIER1, MIF, MIF4GD, MMP14, MON2, MPG, MPPED2, MPRIP, MRGPRF, MSN, MSRB3, MTHFD1L, MTMR1, MTMR12, MTMR2, MTPN, MYADM, MYBBP1A, MYEF2, MYH11, MYH9, MYL12B, MYL6, MYL6B, MYL9, MYLK, MYO1C, MYO1D, MYO1E, MYO9B, MYOF, NAGA, NAGK, NCALD, NCKAP1, NCKIPSD, NCOA2, NCOA7, NCS1, NEDD4, NEXN, NF1, NHS, NMI, NOTCH3, NPC1, NPNT, NPR1, NPTN, NPTX2, NSF, NT5C2, NT5DC2, NT5DC3, NTN1, NUCLEOLIN, NUP214, NUS1, NUTF2, NXN, OAT, OCRL, ODF2, OGN, OLFML2B, OSBPL2, OSBPL5, OSTF1, OTUD7B, P3H1, PABPC1, PACSIN2, PALLD, PARD3B, PARP10, PARVA, PAWR, PCDH7, PCDHB3, PCDHGA10, PCYOX1, PDCD10, PDCD6, PDCD6IP, PDCL, PDE5A, PDGFC, PDGFD, PDGFRL, PDIA3, PDIA5, PDLIM2, PDLIM3, PDLIM4, PDLIM5, PDLIM7, PDS5B, PEA15, PEF1, PES1, PEX5, PFKFB4, PFN1, PFN2, PGGHG, PGM2L1, PGRMC1, PHF2, PHGDH, PI15, PID1, PIK3C2A, PIP4K2A, PIP4K2C, PITHD1, PITPNB, PKD1, PKD2, PLA2G2A, PLCB3, PLCD1, PLCD3, PLCG1, PLEKHO1, PLIN3, PLOD3, PLPP1, PLS3, PLSCR4, PLXNA1, PLXNB1, PNN, POGLUT1, POLR2L, PON2, POU2F1, PPFIBP1, PPIA, PPL, PPM1B, PPP1R12A, PPP1R14A, PPP2R5B, PPP4C, PRKAB1, PRKCB, PRKCD, PRKD1, PRKG1, PRPF19, PRPF31, PRPSAP1, PRR12, PRSS35, PRUNE2, PRX, PSMD10, PSMD5, PTBP2, PTGES3, PTGIS, PTPA, PTPN12, PTPN23, PTPN6, PTPRU, PUF60, PURB, QPCTL, QTRT2, RAB10, RAB11FIP2, RAB13, RAB22A, RAB23, RAB27A, RAB31, RAB32, RAB34, RAB43, RAB5B, RAB5C, RAB8A, RAB8B, RAI14, RAP1B, RAP1GDS1, RASGRP2, RASL12, RASSF3, RBCK1, RBM45, RBMX, RCN2, RERG, RETREG2, RHBDF1, RHOB, RIC8A, RILPL1, RIPK1, RNASE1, RNASET2, ROCK2, ROR1, RPA1, RPLP0, RPN2, RRAS, RSU1, RTN1, RTN4, RUFY1, RUFY2, S100A11, S1PR3, SAE1, SARM1, SASH1, SBDS, SBF1, SCAI, SCRIB, SCRN1, SCUBE3, SDK1, SEC23A, SEC24A, SEC31A, SELENOM, SEMA3F, SERPINH1, SESTD1, SF3A3, SF3B4, SFRP1, SFXN3, SGTB, SH3BGRL, SH3GLB2, SH3PXD2B, SHTN1, SLC1A1, SLC22A3, SLC27A3, SLC35A3, SLC4A7, SLIT3, SLK, SMAD5, SMARCC2, SMOC2, SNAP23, SNRPG, SNTB1, SNTB2, SNX17, SNX18, SNX2, SNX5, SNX6, SNX9, SOD3, SORBS1, SORBS2, SORBS3, SORT1, SOS1, SOST, SPARCL1, SPECC1, SPECC1L, SPEN, SPON1, SPTAN1, SRC, SRI, SRM, SRP68, SRP72, SSH3, SSR1, STAT2, STAT5A, STAT6, STIM1, STK24, STT3A, STX12, SURF4, SUSD5, SVIL, SYDE1, SYMPK, SYNCRIP, SYNE1, SYT11, SYVN1, TACC1, TAGLN, TAGLN2, TBC1D10A, TBC1D2, TCEAL3, TCHP, TEAD3, TERF2, TGFB1I1, TGFB2, TGOLN2, THBS2, THOC2, TIMP2, TIPE3, TK2, TKT, TLN1, TMCO4, TMEM181, TMEM35A, TMEM43, TMSB4X, TMX1, TNFAIP2, TNFAIP8, TNS1, TNS3, TPK1, TPM4, TRADD, TRAPPC2, TRIM21, TRIM3, TRIM47, TRIM5, TRIM56, TRIO, TRIP10, TRPM4, TSPAN2, TTC39B, TTC7B, TUBA1A, TUBB, TUBB2B, TUBGCP2, TUBGCP3, TWF1, TWF2, TWSG1, TXLNA, TXNRD1, U2AF2, UBA1, UBA2, UBAC2, UBE2L6, UBLCP1, UBP1, UGGT1, UNC13B, UNC45A, UPF1, USP6NL, UTP4, UTRN, VASP, VCAN, VIRMA, VPS13C, VPS26A, VPS33B, VPS35, VPS45, VPS8, VWA1, WASL, WDFY3, WDR1, WDR24, WDR44, WDR77, WRNIP1, XKR8, XPO1, XPO7, XRCC6, YAP1, YWHAB, YWHAH, YWHAQ, YWHAZ, ZBTB7A, ZMPSTE24, ZNF185, ZNF207, ZYX

Column: 41467_2017_1747_MOESM4_ESM.xlsx-Valves-Unnamed_4
Caption: highly and coexpressed proteins for each of the three anatomical areas. Gene ontology and GSEA**2**  Supplementary Data 2
Genes (328): A1BG, A2M, ABCA8, ABHD14B, ADAMTS13, AFM, AGER, AGT, AHSG, AIF1, AJM1, AKAP12, AKR1C2, AKR1C3, AKR1D1, ALDH3A1, ANGPTL6, APOA1, APOA2, APOA4, APOB, APOC1, APOC3, APOD, APOH, APOL1, APOLD1, APOM, ARHGAP25, ARHGEF15, ART4, ASCC2, ASPN, ATAD2, ATRN, AZGP1, B9D1, BBS2, BCHE, BIN2, BMPER, BTD, C16orf46, C1QTNF3, C1R, C1RL, C3, C4A, C4B, C4BPA, C4BPB, CA3, CADM3, CALD1, CALHM2, CAMP, CARD9, CD5L, CD70, CDC5L, CDH1, CFB, CFH, CFHR1, CFHR3, CFI, CGNL1, CHAD, CHI3L1, CHST15, CILP2, CLIP4, CLN5, CMTM7, CNDP1, CNKSR2, COL11A1, COL11A2, COL6A1, COL6A2, COL6A3, COL6A6, COLEC10, COLEC11, CORO2B, CP, CPB2, CPN1, CPN2, CREG1, CRISP3, CSF1R, CSTB, CTBS, CTSH, CYBRD1, DBH, DCBLD2, DCN, DEPTOR, DERL2, DGCR2, DNAJC1, DPT, ECM1, ELANE, ELAPOR2, EMID1, EPB41L2, ERBB3, ERF, F10, F12, F13B, F2, F5, FAM20A, FAM20C, FAP, FAS, FBLN1, FBLN2, FCGR3A, FCGR3B, FCN3, FETUB, FGA, FGB, FGG, FGL1, FTL, GABPB1, GALE, GALM, GAS7, GC, GFAP, GGH, GGT1, GNA14, GNPTG, GP1BA, GP5, GP6, GPLD1, GPM6A, GPSM2, GRN, GSTCD, GXYLT1, H4C1, HABP2, HAUS3, HBA1, HDAC3, HGFAC, HLA-A, HP, HPR, HPX, HRG, IBTK, IDI2, IFITM2, IFITM3, IFT43, IGFALS, IGFBP3, IL18, IL1RAP, IL33, ISG15, ITIH1, ITIH2, ITIH3, ITIH4, JCAD, JCHAIN, JMJD1C, KCTD7, KIF13B, KLKB1, KNG1, KRTDAP, LBP, LCAT, LCN2, LILRA3, LILRB5, LIMA1, LPA, LPAR1, LRG1, LSAMP, LTA4H, LTF, LUM, LYVE1, MAN1A1, MAP7, MAPT, MASP1, MATN2, MBL2, MCOLN1, MED25, MED6, MELTF, METTL1, MFAP5, MICALL1, MMP8, MMP9, MMRN1, MRTFA, MXRA5, MYCBP, NCKAP5L, NGFR, NNMT, NOTCH1, NRP1, NUDT7, NUP50, OAS3, OLFM1, OLFML1, OLFML3, ORM1, ORM2, PALM2AKAP2, PAMR1, PCDHGC3, PCIF1, PDCD1LG2, PDE4DIP, PDIA4, PDZK1, PF4V1, PGLYRP1, PGLYRP2, PHACTR4, PLA2G4A, PLA2G7, PLBD1, PLG, PLXNA2, PODNL1, POLR1A, PON1, PON3, PPBP, PPP1R1B, PRELP, PRG2, PRG4, PROC, PROS1, PROZ, PRR14L, PRRC2C, PRRX1, PSAT1, PSD3, PTGES, PTPRG, PTX3, PYCR3, RBP1, RBP4, RGS10, RNF40, RPUSD4, RRBP1, RTN4, S100A10, S100A12, S100B, SART1, SCARA3, SCGB1A1, SCGB3A2, SELENOP, SELL, SEMA4B, SERINC3, SERPINA1, SERPINA10, SERPINA11, SERPINA3, SERPINA4, SERPINA6, SERPINA7, SERPIND1, SERPINE2, SERPINF2, SERPING1, SHBG, SIRT6, SLC1A4, SLC39A10, SLITRK4, SNX13, SOD1, SPTLC2, SUMO2, TBL2, TF, THBS1, TIE1, TNFRSF1A, TNNT1, TNXB, TRAF1, TRAF5, TTC8, TTR, UAP1, USP16, USP39, VCAM1, VNN1, VPS54, WHR1, WNT9B, YTHDC2, ZC3H4, ZEB1

Column: 41467_2017_1747_MOESM8_ESM.xlsx-Sarcomeric_protein_isoforms-Unnamed_10
Caption: sequence coverage encouraged us to investigate isoform-specific expression patterns of sarcomeric proteins (Supplementary Data **6**)  Supplementary Data 6
Genes (44): ACTA1, ACTA2, ACTBL2, ACTG1, ACTG2, ACTL6A, MYBPC1, MYBPC2, MYBPC3, MYH1, MYH13, MYH14, MYH2, MYH3, MYH4, MYH6, MYH7, MYH7B, MYH8, MYH9, MYL1, MYL11, MYL12A, MYL12B, MYL2, MYL3, MYL4, MYL5, MYL6, MYL6B, MYL7, MYL9, MYLK3, TNNC1, TNNC2, TNNI1, TNNI2, TNNI3, TNNT1, TNNT2, TNNT3, TPM1, TPM4, TTN

Column: 41467_2017_1747_MOESM5_ESM.xlsx-Blood_Proteins-Gene_names
Caption: muscle cell has an approximate volume of 5 pL per nucleus (note that about **3**)  Supplementary Data 3
Genes (149): A1BG, A2M, ADA2, AFM, AGT, AHSG, AMBP, AMY1A, AMY2A, ANGPTL1, ANGPTL2, ANGPTL4, APCS, APOA1, APOA2, APOA4, APOA5, APOE, APOL1, BCHE, BMPER, BPIFA1, C1QB, C1QC, C1R, C1RL, C1S, C2, C3, C4A, C4B, C4BPA, C8A, C8G, C9, CCL14, CCL16, CCL18, CCL21, CD5L, CETP, CFB, CFH, CFHR1, CFHR3, CHRD, CP, CPA1, CPB2, CPN1, CPN2, CPXM2, CRLF1, CST4, CTF1, CYTL1, DKK2, DKK3, F13A1, F2, FAM184A, FCN2, FCN3, FETUB, FGA, FGB, FGF23, FGFBP2, FGG, FN1, FSTL1, GC, GDF15, GDF6, GDF7, GPX3, GREM2, GSN, HABP2, HBA1, HBB, HBD, HBE1, HBG2, HP, HPR, HPX, HRG, HSPA1L, IGFBP4, IGFBP5, IGFBP7, IL17B, IL17D, IL34, INHBC, INHBE, ITGA2B, ITIH1, ITIH2, ITIH4, KNG1, LCAT, LCN1, LCN2, LGI1, LGI4, LIPC, LRRC17, LYZ, MASP1, METRN, METRNL, NPPB, ORM1, ORM2, PCOLCE, PF4V1, PLG, PLTP, PON1, POTEE, POTEF, POTEI, PRG4, PROS1, PRSS3, PTX3, PZP, RNASE3, RNLS, SELENOP, SERPINA1, SERPINA10, SERPINA11, SERPINA3, SERPINA4, SERPINA6, SERPINA7, SERPINC1, SERPIND1, SERPINF2, SERPING1, SFRP5, SLC4A1, SLIT1, SMPDL3A, TF, TFRC

Column: 41467_2017_1747_MOESM5_ESM.xlsx-Most_Abundant_Manually_Assigned-Gene_names
Caption: muscle cell has an approximate volume of 5 pL per nucleus (note that about **3**)  Supplementary Data 3
Genes (229): ABCA8, ACAN, ACSL1, ACSS1, ACTA2, ACTC1, ACTG2, ACTN2, ADH1B, ADH1C, ADH4, ADPRHL1, AEBP1, AKAP12, AKR1C2, AKR1C3, ALDH1A1, ALDH1L1, ALDH2, ALDOB, ANG, ANK1, AOC3, APOB, APOC1, APOC3, APOD, APOH, APOL6, APOLD1, APOM, ARG1, ARHGAP25, ARHGAP32, ARHGAP6, ASPN, ATP1A2, ATP1A3, AZGP1, BDH1, BGN, BHMT, C1QA, C5, C6, C8B, CA1, CA2, CA3, CASQ2, CAVIN2, CCDC141, CD36, CDH13, CDH2, CES1, CFD, CFI, CILP, CILP2, CKM, CKMT2, CLEC3B, CNN1, CNN3, COL14A1, COL15A1, COL18A1, COL1A1, COL1A2, COL21A1, COL3A1, COL5A2, COL6A1, COL6A2, COL6A3, COL6A6, COMP, COX7A1, COX7B, CPT1B, CRYM, CSRP3, CTNNA3, CYB5A, DCN, DES, DGLUCY, DPT, DPYSL3, DYSF, EHD3, ELN, EMILIN1, EMILIN3, ENTPD1, F12, FABP1, FABP4, FABP5, FBLN2, FBLN5, FBP1, FILIP1L, FLNC, FLT1, FMOD, FTL, GFAP, GSTA2, GSTM1, GSTP1, H3-7, HAPLN1, HAPLN3, HAUS1, HK1, HMCN1, HMGCS2, HRC, HSPB2, HSPB6, IGFALS, ITGA7, ITGA8, ITIH3, KLKB1, KRT19, LAMA2, LAMA4, LAMB2, LDB3, LMCD1, LMOD1, LONP1, LOXL1, LRG1, LRP2, LTBP1, LTBP2, LTBP4, LUM, MACF1, MAOB, MAP1B, MAP4, MATN2, MFAP4, MFAP5, MFGE8, MLIP, MYBPC3, MYBPHL, MYH1, MYH11, MYH13, MYH3, MYH4, MYH6, MYH7, MYL2, MYL4, MYL5, MYL7, MYLK, MYO1D, MYOM1, MYOM2, MYOM3, MYOZ2, NCAM1, NEBL, NID1, NID2, NPPA, NRAP, OBSCN, OGDH, OGN, OLFML1, OMD, PDLIM3, PDPN, PGAM2, PGM5, PLIN1, PLN, PODN, POSTN, PPP1R12B, PRELP, PRKCSH, PRKG1, PTGIS, RYR2, S100A9, S100B, SERPINA1, SERPINB2, SERPINF1, SH3BGRL, SMYD1, SOD3, SORBS1, SPARCL1, SPTA1, SPTAN1, SRL, SYNPO2, SYNPO2L, TCAIM, TGFB1I1, TGFBI, TINAGL1, TNC, TNNC1, TNNI3, TNNT2, TNXB, TPM1, TPM2, TPM4, TTN, TTR, TUBA1A, VCAN, VWA1, XIRP1, XIRP2

Column: 41467_2017_1747_MOESM5_ESM.xlsx-Most_Abundant_Manually_Assigned-Gene_name
Caption: muscle cell has an approximate volume of 5 pL per nucleus (note that about **3**)  Supplementary Data 3
Genes (235): ABCA8, ABI3BP, ACAN, ACSL1, ACSS1, ACTA2, ACTC1, ACTG2, ACTN2, ADH1B, ADH1C, ADH4, ADPRHL1, AEBP1, AKAP12, AKR1C2, AKR1C3, ALDH1A1, ALDH1L1, ALDH2, ALDOB, ANG, ANK1, AOC3, APOB, APOC1, APOC3, APOD, APOH, APOL6, APOLD1, APOM, ARG1, ARHGAP25, ARHGAP32, ARHGAP6, ASPN, ATP1A2, ATP1A3, ATP5MF-PTCD1, AZGP1, BDH1, BGN, BHMT, C1QA, C5, C6, C8B, CA1, CA2, CA3, CASQ2, CAVIN2, CCDC141, CD36, CDH13, CDH2, CES1, CFD, CFI, CILP, CILP2, CKM, CKMT2, CLEC3B, CNN1, CNN3, COL14A1, COL15A1, COL18A1, COL1A1, COL1A2, COL21A1, COL3A1, COL5A2, COL6A1, COL6A2, COL6A3, COL6A6, COMP, COX7A1, COX7B, CPT1B, CRYM, CSRP3, CTNNA3, CYB5A, DCN, DES, DGLUCY, DPT, DPYSL3, DYSF, EHD3, ELN, EMILIN1, EMILIN3, ENTPD1, F12, FABP1, FABP4, FABP5, FBLN2, FBLN5, FBP1, FILIP1L, FLNC, FLT1, FMOD, FTL, GFAP, GSTA2, GSTM1, GSTP1, H2AZ2, H2BC21, H3-7, HAPLN1, HAPLN3, HAUS1, HK1, HMCN1, HMGCS2, HRC, HSPA1A, HSPB2, HSPB6, HSPE1-MOB4, IGFALS, ITGA7, ITGA8, ITIH3, KLKB1, KRT19, LAMA2, LAMA4, LAMB2, LDB3, LMCD1, LMOD1, LONP1, LOXL1, LRG1, LRP2, LTBP1, LTBP2, LTBP4, LUM, MACF1, MAOB, MAP1B, MAP4, MATN2, MFAP4, MFAP5, MFGE8, MLIP, MYBPC3, MYBPHL, MYH1, MYH11, MYH13, MYH3, MYH4, MYH6, MYH7, MYL2, MYL4, MYL5, MYL7, MYLK, MYO1D, MYOM1, MYOM2, MYOM3, MYOZ2, NCAM1, NEBL, NID1, NID2, NPPA, NRAP, OBSCN, OGDH, OGN, OLFML1, OMD, PDLIM3, PDPN, PGAM2, PGM5, PLIN1, PLN, PODN, POSTN, PPP1R12B, PRELP, PRKCSH, PRKG1, PTGIS, RYR2, S100A9, S100B, SERPINA1, SERPINB2, SERPINF1, SH3BGRL, SMYD1, SOD3, SORBS1, SPARCL1, SPTA1, SPTAN1, SRL, SYNPO2, SYNPO2L, TCAIM, TGFB1I1, TGFBI, TINAGL1, TNC, TNNC1, TNNI3, TNNT2, TNXB, TPM1, TPM2, TPM4, TTN, TTR, TUBA1A, VCAN, VWA1, XIRP1, XIRP2
